Paper: PMC9558814
Source: Rummagene, which extracts columns of genes from supplementary tables. Genes are given as human symbols even where the study used another organism, and not in the table's order.

Column: jrd-68-318.nxml--Upstream_regulator
Caption: cows. Functional annotation of the DEG using DAVID bioinformatics resources revealed 22 pathways (Table 2**Table 3**)  Cytokine and growth factor upstream regulators of differentially expressed genes of super ovulated and artificially inseminated cows (SOV+AI) compared with super ovulated cows without AIIL1ACNTFIL1BCSF3WNT1EDN1LIFIL6OSMIGF1FGF2CSHL1GH1TGFB2EGFTGFB1ANGPT2GDF2FLT3LGIL21
Genes (20): ANGPT2, CNTF, CSF3, CSHL1, EDN1, EGF, FGF2, FLT3LG, GDF2, GH1, IGF1, IL1A, IL1B, IL21, IL6, LIF, OSM, TGFB1, TGFB2, WNT1
